Paper: PMC10169902
Gene lists read by software from the paper's tables and supplementary files (Rummagene). Names were converted to human gene symbols, whatever the organism studied; row order is not kept.

Column: 18_2023_Article_4782.nxml--Name
Caption: In agreement with our previous bioinformatics analyses [**1**]  Highest scoring human lysine desert UPS componentsBAG6AMBRA1RNF111RNF6UBQLN2UBQLN4UBQLN1RNF12HUWE1HECW2RNF38UBR5MARCHF7RNF43HDAC6UBQLN3ZSWIM8ANKIB1UBR4HERP1RNF26RNF165RFWD3HECD1
Genes (23): AMBRA1 ANKIB1 ARK2C BAG6 HDAC6 HECW2 HEY2 HUWE1 MARCHF7 RFWD3 RLIM RNF111 RNF26 RNF38 RNF43 RNF6 UBQLN1 UBQLN2 UBQLN3 UBQLN4 UBR4 UBR5 ZSWIM8
